Source: Rummagene, which extracts columns of genes from supplementary tables. Genes are given as human symbols even where the study used another organism, and not in the table's order.

Genes (8): GAPDH IFIT3 IFITM1 IFNA2 IFNB1 IFNL2 IFNL3 IRF7
Column: fcimb-14-1464581.nxml-Table_1-Gene

Paper: PMC11631949
